Paper: PMC6854894
Gene lists read by software from the paper's tables and supplementary files (Rummagene). Names were converted to human gene symbols, whatever the organism studied; row order is not kept.

Column: 13148_2019_757_MOESM9_ESM.xlsx-Suppl_Table_2-Unnamed_1; 13148_2019_757_MOESM9_ESM.xlsx-Suppl_Table_3-Unnamed_3
Caption: of matched blood, tumour, and normal mucosa (Additional file 1: Figure S1, Additional file **9**)  Additional file 9: Table S1. DNA methylation level of C9orf50, KCNQ5 and CLIP4 obtained from Infinium. HumanMethylation450K BeadChip® array data. Table S2. Primer sequences used for bisulfite sequencing of candidate biomarker regions. Table S3. Overview and primer and probe sequences for methylation-specific ddPCRT of the 29 selected biomarker candidates. Table S4. Sensitivities and specificities in plasma from CRC patients and healthy controls (test cohort) for individual markers and the TriMeth test. Table S5. Primer and probe sequences for ddPCR control assays. Table S6. Digital MIQE checklist for authors, reviewers and editors
Genes (27): ADHFE1 AUTS2 C9orf50 CDK14 CLIP4 CNRIP1 EVC EVL FBLIM1 FLI1 HERC2 KCNQ5 KRABD3 LIFR LMO1 MSC NHSL3 OSMR QKI SDC2 SPART TAMALIN TFPI2 THBD TRIM15 UNC5C ZNF304
